Paper: PMC12483570
Gene lists read by software from the paper's tables and supplementary files (Rummagene). Names were converted to human gene symbols, whatever the organism studied; row order is not kept.

Column: jci-135-177813-s082.xlsx-Tab2_Discovery_cohort-Gene
Genes (104): ABCA13 AKT1 AKT3 ALK AR ARAF ARID1A ARID1B ATM ATR ATRX BRCA1 BRCA2 CBFB CCND1 CCND2 CDH1 CDK12 CDK4 CDK6 CDKN1B CDKN2A CDKN2B CHEK1 CHEK2 CREBBP DDR2 ERBB2 ERBB3 ERCC2 ESR1 FANCA FANCD2 FANCI FAT1 FAT2 FAT3 FGF19 FGF3 FGFR1 FGFR2 FGFR3 FLT3 GATA2 GATA3 GNAS H3C2 HRAS IDH2 IGF1R KIT KRAS MAP2K4 MAP3K1 MAPK1 MDM2 MDM4 MET MSH2 MSH6 MTOR MUTYH MYC MYCL MYCN MYD88 NBN NF1 NF2 NFE2L2 NOTCH1 NOTCH2 NOTCH3 NRAS NTRK3 PALB2 PDGFRA PIK3CA PIK3R1 POLE PPARG PTCH1 PTEN RAD50 RAD51C RB1 RET RNF43 ROS1 RUNX1 RYR2 SETD2 SF3B1 SLX4 SMARCA4 SMARCB1 SMO STK11 TBX3 TERT TP53 TSC1 TSC2 U2AF1

Column: jci-135-177813-s082.xlsx-Tab3_Validation_cohort-Gene
Genes (89): ABCA13 AKT1 AKT3 AR ARID1A ARID1B ATM ATR BRCA1 BRCA2 CBFB CCND1 CDH1 CDK2 CDK4 CDK6 CDKN1B CDKN2A CDKN2B CHEK1 CHEK2 CREBBP EGFR ERBB2 ERBB3 ERCC2 ESR1 FANCA FANCD2 FANCI FAT1 FAT2 FAT3 FGF19 FGF3 FGFR1 FGFR3 GATA3 GNAS H3-3A H3C2 HRAS IDH1 IDH2 IGF1R JAK1 JAK3 KIT KRAS MAP2K1 MAP3K1 MDM2 MDM4 MED12 MET MLH1 MSH6 MTOR MUTYH MYC NBN NF1 NF2 NOTCH3 NRAS PIK3CA PIK3CB PIK3R1 POLE PPP2R1A PTCH1 PTEN RAD50 RAD51C RAD51D RB1 RNF43 ROS1 RUNX1 RYR2 SETD2 SF3B1 SLX4 TBX3 TERT TP53 TSC1 TSC2 U2AF1

Column: jci-135-177813-s083.xlsx-Tab2_TAM_DMS-gene_id
Genes (311): ADAM23 ADGRB2 AEBP2 AGAP1 AGK AIM2 AJAP1 ALDH1A1 ALDOB ALK ALKAL1 ANGPT1 ANKRD26 ANO3 ARHGAP26 ARHGAP28 ARHGEF18 ARL4A ARX ATG16L1 ATP13A3 BET1 BICC1 BPNT2 BRINP1 CA8 CAVIN4 CCN2 CCR4 CD48 CDH10 CDH9 CHD9 CHL1 CHRM3 CIBAR1 CLMN CLXN CMTM3 COG5 COL19A1 COL8A1 COL9A1 CPLX1 CPSF1 CRAT CREB5 CRP CUBN CYLD CYP7B1 DCBLD2 DCC DCTN2 DDI1 DEFB112 DGKG DHRS3 DHX16 DNER DOCK2 DROSHA EEA1 EFL1 ELMO1 ELN EMB EMX1 ENTREP2 EOMES EPDR1 EPHB1 ERICH1 EVL EZR F13A1 FAM131B FAM133A FAM180A FASLG FBXO5 FEZF2 FGF14 FGG GALNT13 GALNT6 GARIN3 GAS7 GDA GFOD1 GLB1L2 GLCCI1 GNAI1 GNB4 GOLGA8A GORAB GPR141 GPR15 GRAMD2B GREB1 GRM4 GRM8 GUCY1A1 HHEX HMCN1 HPSE HRG HS3ST1 HTR2A IGSF11 IGSF3 IKZF1 INPP5F IRF2BP1 ISL1 ITGA1 ITGA8 ITPRID1 IYD KCNA4 KCNE2 KIAA1549L L3MBTL4 LCE2A LCE2D LCE6A LHFPL6 LHPP LRAT LRFN5 LRMDA LRRC4C LRRC7 LRRIQ3 LRRTM3 LSAMP LTV1 MACIR MACROD2 MAML2 MAST4 MBIP MBL2 MCC MDGA2 MEIS1 MEST METTL15 METTL4 MGMT MICAL2 MKI67 MN1 MNDA MORN1 MROH9 MRPL15 MRPS15 MYL1 MZB1 NABP1 NAV2 NEDD4L NEURL1 NFIX NHLRC3 NKX2-8 NME8 NOL4L NPS NPSR1 NPVF NPY NR4A3 NRG1 NSMAF NTMT2 NUFIP1 OPLAH OPRM1 OR13C9 OR51D1 OR56A4 OR5M11 OR6C3 OR6C68 OR9G4 OSMR OXR1 P3H2 PACRG PALS2 PARP8 PATJ PAX9 PBX1 PCDH1 PCDH15 PCDH9 PCDHGA8 PCNX2 PCOLCE2 PDC PDE1C PDE3A PDGFD PID1 PITX1 PLCH2 PLD5 POU6F2 PPP1R14C PPP1R17 PRKCB PRKCD PROX1 PRRX1 PRSS16 PSAT1 PSMD7 PTAFR PTGS2 PTPN14 RASGEF1B RASGRP1 RBM24 RBMS3 REG3G RGPD4 RGS17 RIC3 RIMS2 RIT2 RNF111 RNF152 RSPO2 RSPO3 RUNX1T1 RWDD3 SAMD5 SCG5 SCGN SCN9A SCUBE2 SEMA3D SEMA6A SFXN5 SGK1 SGPL1 SHOX2 SKAP2 SLC24A2 SLC26A7 SLC39A12 SLIT2 SMAD9 SNX13 SOCS2 SORBS1 SOX2 SOX21 SPOCK3 SPRY2 SPTLC3 ST18 ST3GAL6 STAU2 STING1 STK33 SUGP2 SULT1C3 SYNE1 SYNPR SYT16 TAFA2 TBC1D5 TBX15 TBX4 TERF1 TGFB2 THBS1 TLX1 TMC1 TMCC2 TMEM200C TMEM232 TMEM74 TNFSF18 TNFSF4 TOX TPH2 TRHR TRIB2 TRIM41 TRIML1 TTC21B TTC23L TTC28 UNC80 UQCC4 UTS2B VANGL1 WASF3 WDR49 WFDC10A XKR4 YTHDF3 ZC3H12C ZFPM2 ZNF195 ZSCAN25

Column: jci-135-177813-s083.xlsx-Tab2_TAM_DMS-gene
Genes (314): ADAM23 ADGRB2 AEBP2 AGAP1 AGK AIM2 AJAP1 ALDH1A1 ALDOB ALK ALKAL1 ANGPT1 ANKRD26 ANO3 ARHGAP26 ARHGAP28 ARHGEF18 ARL4A ARX ATG16L1 ATP13A3 BET1 BICC1 BPNT2 BRINP1 CA8 CAVIN4 CCN2 CCR4 CD48 CDH10 CDH9 CHD9 CHL1 CHRM3 CIBAR1 CLMN CLXN CMTM3 COG5 COL19A1 COL8A1 COL9A1 CPLX1 CPSF1 CRAT CREB5 CRP CUBN CYLD CYP7B1 DCBLD2 DCC DCTN2 DDI1 DEFB112 DGKG DHRS3 DHX16 DNER DOCK2 DROSHA EEA1 ELMO1 ELN EMB EMX1 ENTREP2 EOMES EPDR1 EPHB1 ERICH1 EVL EZR F13A1 FAM131B FAM133A FAM180A FASLG FBXO5 FEZF2 FGF14 FGG GALNT13 GALNT6 GARIN3 GAS7 GDA GFOD1 GLB1L2 GLCCI1 GNAI1 GNB4 GOLGA8A GORAB GPR141 GPR15 GRAMD2B GREB1 GRM4 GRM8 GUCY1A1 H4C13 HHEX HMCN1 HPSE HRG HS3ST1 HTR2A IGSF11 IGSF3 IKZF1 INPP5F IRF2BP1 ISL1 ITGA1 ITGA8 ITPRID1 IYD KCNA4 KCNE2 KIAA1549L L3MBTL4 LCE2A LCE2D LCE6A LHFPL6 LHPP LRAT LRFN5 LRMDA LRRC4C LRRC7 LRRIQ3 LRRTM3 LSAMP LTV1 MACIR MACROD2 MAML2 MAST4 MBIP MBL2 MCC MDGA2 MEIS1 MEST METTL15 METTL4 MGMT MICAL2 MKI67 MN1 MNDA MORN1 MROH9 MRPL15 MRPS15 MYL1 MZB1 NABP1 NAV2 NEDD4L NEURL1 NFIX NHLRC3 NKX2-8 NME8 NOL4L NPS NPSR1 NPVF NPY NR4A3 NRG1 NSMAF NTMT2 NUFIP1 OPLAH OPRM1 OR13C9 OR2AG1 OR51D1 OR56A4 OR5M11 OR6C3 OR6C68 OR9G4 OSMR OTUD7B OXR1 P3H2 PACRG PARP8 PATJ PAX9 PBX1 PCDH1 PCDH15 PCDH9 PCDHGA8 PCNX2 PCOLCE2 PDC PDE1C PDE3A PDGFD PID1 PITX1 PLCH2 PLD5 PLGLB2 POU6F2 PPP1R14C PPP1R17 PRKCB PRKCD PROX1 PRRX1 PRSS16 PSAT1 PSMD7 PTAFR PTGS2 PTPN14 RASGEF1B RASGRP1 RBM24 RBMS3 REG3G RGPD4 RGS17 RIC3 RIMS2 RIT2 RNF111 RNF152 RSPO2 RSPO3 RUNX1T1 RWDD3 SAMD5 SCG5 SCGN SCN9A SCUBE2 SEMA3D SEMA6A SFXN5 SGK1 SGPL1 SHOX2 SKAP2 SLC24A2 SLC26A7 SLC39A12 SLIT2 SMAD9 SNX13 SOCS2 SORBS1 SOX2 SOX21 SPATA31A3 SPOCK3 SPRY2 SPTLC3 ST18 ST3GAL6 STAU2 STING1 STK33 SUGP2 SULT1C3 SYNE1 SYNPR SYT16 TAFA2 TBC1D5 TBX15 TBX4 TERF1 TGFB2 THBS1 TLX1 TMC1 TMCC2 TMEM200C TMEM232 TMEM74 TNFSF18 TNFSF4 TOX TPH2 TRHR TRIB2 TRIM41 TRIML1 TTC21B TTC23L TTC28 UNC80 UQCC4 UTS2B VANGL1 WASF3 WDR49 WFDC10A XKR4 YTHDF3 ZC3H12C ZFPM2 ZNF195 ZSCAN25

Column: jci-135-177813-s083.xlsx-Tab3_AI_DMS-gene_id
Genes (321): AAAS ABTB2 ACAP1 ACCSL ACKR3 ACTN1 ADARB2 AHR AHRR AIPL1 AKAP13 AKR1C3 AKT3 AMN AMOTL1 AMOTL2 AMPH ANK2 ANKDD1A ANO6 AQP3 ARFGEF1 ARID4A ARMC9 ARRDC3 ASB1 ASPDH ATOSA ATXN1 AURKB AXIN1 AXIN2 BANF2 BCL2L13 BMP7 BRINP2 BRSK2 BST2 C1QTNF5 C8orf90 CALML5 CAPRIN1 CCND1 CD247 CDCA7L CDH26 CDHR1 CEBPB CELSR1 CEP83 CFAP58 CHD9 CHL1 CHPT1 CHRM1 CHST3 CITED2 CLDN16 CLIC4 CLTCL1 CNTN2 COL26A1 CREBZF CSGALNACT1 CYBRD1 CYP27A1 CYP2W1 DEPDC5 DIO3 DIP2C DMBX1 DMC1 DNAJB5 DNAL1 DPYSL2 DTL DUSP4 ECT2L EEF1D EFNA5 EHHADH ELN ELOVL2 ELOVL3 EML2 EPHA10 EPS8L1 EPSTI1 ETV1 EXOC4 EZR FAM20B FBXO16 FBXW7 FGGY FIBCD1 FMN1 FMNL3 FOXD1 FOXL2 FOXO6 FRMD6 FRZB GABRG3 GADD45A GAP43 GARIN6 GATA2 GCNT4 GDA GHR GJA4 GLG1 GLIPR1L1 GNE GNG2 GNG4 GPR141 GPR37L1 GPRASP3 GUK1 HAND1 HBE1 HEXIM1 HHAT HMX2 HNRNPC HNRNPF HNRNPM HOXB13 HOXB9 HOXC13 HOXC4 HSPA12A IFITM5 IL22RA2 IRAG2 IRX3 ISCU ITGA5 JPH3 KCNAB2 KCNIP2 KCTD1 KCTD14 KLK13 KMO KREMEN1 LBX1 LDAF1 LGI1 LHX3 LHX6 LMF1 LRFN2 LRIG3 LRRC3C LSAMP LSP1 LXN LY6G5C LZTS1 MAML3 MAP10 MAP2 MAST4 MAX MDGA1 MED15 MEF2C MGAT5 MGAT5B MIS18A MNX1 MT1E MT1M MTOR MYCL MYO15A MYO3A NABP1 NAGK NFE2L3 NFIA NFIX NIBAN1 NKX2-3 NME5 NPR2 NR2E1 NR2F2 NR4A2 NRXN1 NUMA1 NXPH1 NYAP2 OGFRL1 OR10G3 OR51A4 OR51L1 OR6T1 OSR2 OSTM1 OTX1 PADI2 PANK4 PAX2 PAX7 PCNX2 PDE4A PDHX PDLIM1 PDP1 PDPN PEBP4 PFN1 PHOX2A PHYHD1 PIAS1 PKP1 PLB1 PLXNB2 POU3F2 PPM1H PPP1R1C PPP1R27 PRAC1 PRKCD PRPF3 PRR16 PRSS16 PSD PYY RARA RASGEF1A RBPMS RHOBTB3 RNF19A RPEL1 RPH3AL RPL17 RPS6KC1 RSPH4A RUNDC3A RUNX2 SACK1H SARAF SCN5A SCRN1 SEPTIN9 SERTAD2 SGK3 SGPL1 SH2B3 SH3PXD2B SIM2 SKIC8 SKIDA1 SLC12A8 SLC12A9 SLC18A1 SLC25A37 SLC9A3 SLMAP SNX29 SOX11 SOX2 SP140L SPART SPO11 SPOCK1 SPTLC2 ST8SIA3 STARD13 STC1 STC2 STOX2 STX8 SUSD1 SV2A SVIL SYCN SYN2 SYNGR3 SYT13 TACC2 TASOR2 TBL1X TBL1XR1 TCAF1 THADA TINAGL1 TLX1 TMEM101 TNFSF8 TNRC18 TNS2 TRIB2 TRIM2 TSNARE1 TUBA3D UBE2D1 UBE2N VAX2 VIPR1 VMO1 WIPI1 WT1 ZBTB18 ZBTB20 ZFP42 ZNF154 ZNF184 ZNF423 ZNF596 ZNF599 ZNF608 ZNF667 ZNF704 ZNF90 ZPLD1

Column: jci-135-177813-s083.xlsx-Tab3_AI_DMS-gene
Genes (324): AAAS AATF ABTB2 ACAP1 ACCSL ACKR3 ACTN1 ADARB2 AHR AHRR AIPL1 AKAP13 AKR1C3 AKT3 AMN AMOTL1 AMOTL2 AMPH ANK2 ANKDD1A ANO6 AQP3 ARFGEF1 ARID4A ARMC9 ARRDC3 ASB1 ASB3 ASPDH ATOSA ATXN1 AURKB AXIN1 AXIN2 BANF2 BCL2L13 BMP7 BRINP2 BRSK2 BST2 C1QTNF5 CALML5 CAPRIN1 CCND1 CD247 CDCA7L CDH26 CDHR1 CEBPB CELSR1 CEP83 CFAP58 CHD9 CHL1 CHPT1 CHRM1 CHST3 CITED2 CLDN16 CLIC4 CLTCL1 CNTN2 COL26A1 CREBZF CSGALNACT1 CYBRD1 CYP27A1 CYP2W1 DEPDC5 DIO3 DIP2C DMBX1 DMC1 DNAJB5 DNAL1 DPYSL2 DTL DUSP4 ECT2L EEF1D EFNA5 EHHADH ELN ELOVL2 ELOVL3 EML2 EPHA10 EPS8L1 EPSTI1 ETV1 EXOC4 EZR FAM20B FBXO16 FBXW7 FGGY FIBCD1 FMN1 FMNL3 FOXD1 FOXL2 FOXO6 FRMD6 FRZB GABRG3 GADD45A GAP43 GARIN6 GATA2 GCNT4 GDA GHR GJA4 GLG1 GLIPR1L1 GNE GNG2 GNG4 GPR141 GPR37L1 GPRASP3 GUK1 HAND1 HBE1 HEXIM1 HHAT HMX2 HNRNPC HNRNPF HNRNPM HOXB13 HOXB9 HOXC13 HOXC4 HSPA12A IFITM5 IL22RA2 IRAG2 IRX3 ISCU ITGA5 JPH3 KCNAB2 KCNIP2 KCTD1 KCTD14 KLK13 KMO KREMEN1 LBX1 LDAF1 LGI1 LHX3 LHX6 LMF1 LRFN2 LRIG3 LRRC3C LSAMP LSP1 LXN LY6G5C LZTS1 MAML3 MAP10 MAP2 MAST4 MAX MDGA1 MED15 MEF2C MGAT5 MGAT5B MIS18A MNX1 MT1E MT1M MTOR MYCL MYO15A MYO3A NABP1 NAGK NFE2L3 NFIA NFIX NIBAN1 NKX2-3 NME5 NPR2 NR2E1 NR2F2 NR4A2 NRXN1 NUMA1 NXPH1 NYAP2 OGFRL1 OR10G3 OR51A4 OR51L1 OR6T1 OSR2 OSTM1 OTX1 PADI2 PANK4 PAX2 PAX7 PCNX2 PDE4A PDHX PDLIM1 PDP1 PDPN PEBP4 PFN1 PHOX2A PHYHD1 PIAS1 PKP1 PLB1 PLXNB2 POU3F2 PPM1H PPP1R1C PPP1R27 PRAC1 PRKCD PRPF3 PRR16 PRSS16 PSD PYY RARA RASGEF1A RBPMS RHOBTB3 RNF19A RPEL1 RPH3AL RPL17 RPS6KC1 RSPH4A RUNDC3A RUNX2 SACK1H SARAF SCN5A SCRN1 SEPTIN9 SERTAD2 SGK3 SGPL1 SH2B3 SH3PXD2B SIM2 SKIC8 SKIDA1 SLC12A8 SLC12A9 SLC18A1 SLC25A37 SLC9A3 SLMAP SNX29 SOX11 SOX2 SP140L SPART SPO11 SPOCK1 SPTLC2 ST8SIA3 STARD13 STC1 STC2 STOX2 STX8 SUSD1 SV2A SVIL SYCN SYN2 SYNGR3 SYT13 TACC2 TASOR2 TBL1X TBL1XR1 TCAF1 THADA TINAGL1 TLX1 TMEM101 TNFSF8 TNRC18 TNS2 TRIB2 TRIM2 TSNARE1 TUBA3D UBE2D1 UBE2N UHRF1 VAX2 VIPR1 VMO1 WIPI1 WT1 ZBTB18 ZBTB20 ZFP42 ZNF154 ZNF184 ZNF423 ZNF596 ZNF599 ZNF608 ZNF667 ZNF670 ZNF704 ZNF90 ZPLD1

Column: jci-135-177813-s083.xlsx-Tab12_Gene_expr_TAM_DMS_TCGA-gene_id
Genes (308): ADAM23 ADGRB2 AEBP2 AGAP1 AGK AIM2 AJAP1 ALDH1A1 ALDOB ALK ALKAL1 ANGPT1 ANKRD26 ANO3 ARHGAP26 ARHGAP28 ARL4A ARX ATG16L1 ATP13A3 BET1 BICC1 BPNT2 BRINP1 CA8 CAVIN4 CCN2 CCR4 CD48 CDH10 CDH9 CHD9 CHL1 CHRM3 CIBAR1 CLMN CLXN CMTM3 COG5 COL19A1 COL8A1 COL9A1 CPLX1 CPSF1 CRAT CREB5 CRP CUBN CYLD CYP7B1 DCBLD2 DCC DCTN2 DDI1 DEFB112 DGKG DHRS3 DHX16 DNER DOCK2 DROSHA EEA1 EFL1 ELMO1 ELN EMB EMX1 ENTREP2 EOMES EPDR1 EPHB1 ERICH1 EVL EZR F13A1 FAM131B FAM133A FAM180A FASLG FBXO5 FEZF2 FGF14 FGG GALNT13 GALNT6 GARIN3 GAS7 GDA GFOD1 GLB1L2 GLCCI1 GNAI1 GNB4 GOLGA8A GORAB GPR141 GPR15 GRAMD2B GREB1 GRM4 GRM8 GUCY1A1 HHEX HMCN1 HPSE HRG HS3ST1 HTR2A IGSF11 IGSF3 IKZF1 INPP5F IRF2BP1 ISL1 ITGA1 ITGA8 ITPRID1 IYD KCNA4 KCNE2 KIAA1549L L3MBTL4 LCE2A LCE2D LCE6A LHFPL6 LHPP LRAT LRFN5 LRMDA LRRC4C LRRC7 LRRIQ3 LRRTM3 LSAMP LTV1 MACIR MACROD2 MAML2 MAST4 MBIP MBL2 MCC MEIS1 MEST METTL15 METTL4 MGMT MICAL2 MKI67 MN1 MNDA MORN1 MROH9 MRPL15 MRPS15 MYL1 MZB1 NABP1 NAV2 NEDD4L NEURL1 NFIX NHLRC3 NKX2-8 NME8 NOL4L NPS NPSR1 NPVF NPY NR4A3 NRG1 NSMAF NTMT2 NUFIP1 OPLAH OPRM1 OR13C9 OR51D1 OR56A4 OR5M11 OR6C3 OR6C68 OR9G4 OSMR OXR1 P3H2 PACRG PALS2 PARP8 PATJ PAX9 PBX1 PCDH1 PCDH15 PCDH9 PCDHGA8 PCNX2 PCOLCE2 PDC PDE1C PDE3A PDGFD PID1 PITX1 PLCH2 PLD5 POU6F2 PPP1R14C PPP1R17 PRKCB PRKCD PROX1 PRRX1 PRSS16 PSAT1 PSMD7 PTAFR PTGS2 PTPN14 RASGEF1B RASGRP1 RBM24 RBMS3 REG3G RGS17 RIC3 RIMS2 RIT2 RNF111 RNF152 RSPO2 RSPO3 RUNX1T1 RWDD3 SAMD5 SCG5 SCGN SCN9A SCUBE2 SEMA3D SEMA6A SFXN5 SGK1 SGPL1 SHOX2 SKAP2 SLC24A2 SLC26A7 SLC39A12 SLIT2 SMAD9 SNX13 SOCS2 SORBS1 SOX2 SOX21 SPOCK3 SPRY2 SPTLC3 ST18 ST3GAL6 STAU2 STING1 STK33 SUGP2 SULT1C3 SYNE1 SYNPR SYT16 TAFA2 TBC1D5 TBX15 TBX4 TERF1 TGFB2 THBS1 TLX1 TMC1 TMCC2 TMEM200C TMEM232 TMEM74 TNFSF18 TNFSF4 TOX TPH2 TRHR TRIB2 TRIM41 TRIML1 TTC21B TTC23L TTC28 UNC80 UQCC4 UTS2B VANGL1 WASF3 WDR49 WFDC10A XKR4 YTHDF3 ZC3H12C ZFPM2 ZNF195 ZSCAN25

Column: jci-135-177813-s083.xlsx-Tab12_Gene_expr_TAM_DMS_TCGA-gene
Genes (311): ADAM23 ADGRB2 AEBP2 AGAP1 AGK AIM2 AJAP1 ALDH1A1 ALDOB ALK ALKAL1 ANGPT1 ANKRD26 ANO3 ARHGAP26 ARHGAP28 ARL4A ARX ATG16L1 ATP13A3 BET1 BICC1 BPNT2 BRINP1 CA8 CAVIN4 CCN2 CCR4 CD48 CDH10 CDH9 CHD9 CHL1 CHRM3 CIBAR1 CLMN CLXN CMTM3 COG5 COL19A1 COL8A1 COL9A1 CPLX1 CPSF1 CRAT CREB5 CRP CUBN CYLD CYP7B1 DCBLD2 DCC DCTN2 DDI1 DEFB112 DGKG DHRS3 DHX16 DNER DOCK2 DROSHA EEA1 ELMO1 ELN EMB EMX1 ENTREP2 EOMES EPDR1 EPHB1 ERICH1 EVL EZR F13A1 FAM131B FAM133A FAM180A FASLG FBXO5 FEZF2 FGF14 FGG GALNT13 GALNT6 GARIN3 GAS7 GDA GFOD1 GLB1L2 GLCCI1 GNAI1 GNB4 GOLGA8A GORAB GPR141 GPR15 GRAMD2B GREB1 GRM4 GRM8 GUCY1A1 HHEX HMCN1 HPSE HRG HS3ST1 HTR2A IGSF11 IGSF3 IKZF1 INPP5F IRF2BP1 ISL1 ITGA1 ITGA8 ITPRID1 IYD KCNA4 KCNE2 KIAA1549L L3MBTL4 LCE2A LCE2D LCE6A LHFPL6 LHPP LRAT LRFN5 LRMDA LRRC4C LRRC7 LRRIQ3 LRRTM3 LSAMP LTV1 MACIR MACROD2 MAML2 MAST4 MBIP MBL2 MCC MDGA2 MEIS1 MEST METTL15 METTL4 MGMT MICAL2 MKI67 MN1 MNDA MORN1 MROH9 MRPL15 MRPS15 MYL1 MZB1 NABP1 NAV2 NEDD4L NEURL1 NFIX NHLRC3 NKX2-8 NME8 NOL4L NPS NPSR1 NPVF NPY NR4A3 NRG1 NSMAF NTMT2 NUFIP1 OPLAH OPRM1 OR13C9 OR2AG1 OR51D1 OR56A4 OR5M11 OR6C3 OR6C68 OR9G4 OSMR OTUD7B OXR1 P3H2 PACRG PARP8 PATJ PAX9 PBX1 PCDH1 PCDH15 PCDH9 PCDHGA8 PCNX2 PCOLCE2 PDC PDE1C PDE3A PDGFD PID1 PITX1 PLCH2 PLD5 PLGLB2 POU6F2 PPP1R14C PPP1R17 PRKCB PRKCD PROX1 PRRX1 PRSS16 PSAT1 PSMD7 PTAFR PTGS2 PTPN14 RASGEF1B RASGRP1 RBM24 RBMS3 REG3G RGS17 RIC3 RIMS2 RIT2 RNF111 RNF152 RSPO2 RSPO3 RUNX1T1 RWDD3 SAMD5 SCG5 SCGN SCN9A SCUBE2 SEMA3D SEMA6A SFXN5 SGK1 SGPL1 SHOX2 SKAP2 SLC24A2 SLC26A7 SLC39A12 SLIT2 SMAD9 SNX13 SOCS2 SORBS1 SOX2 SOX21 SPATA31A3 SPOCK3 SPRY2 SPTLC3 ST18 ST3GAL6 STAU2 STING1 STK33 SUGP2 SULT1C3 SYNE1 SYNPR SYT16 TAFA2 TBC1D5 TBX15 TBX4 TERF1 TGFB2 THBS1 TLX1 TMC1 TMCC2 TMEM200C TMEM232 TMEM74 TNFSF18 TNFSF4 TOX TPH2 TRHR TRIB2 TRIM41 TRIML1 TTC21B TTC23L TTC28 UNC80 UQCC4 UTS2B VANGL1 WASF3 WDR49 WFDC10A XKR4 YTHDF3 ZC3H12C ZFPM2 ZNF195 ZSCAN25

Column: jci-135-177813-s083.xlsx-Tab13_Gene_expr_AI_DMS_TCGA-gene_id
Genes (314): AAAS ABTB2 ACAP1 ACCSL ACKR3 ACTN1 ADARB2 AHR AHRR AIPL1 AKAP13 AKR1C3 AKT3 AMN AMOTL1 AMOTL2 AMPH ANK2 ANKDD1A ANO6 AQP3 ARFGEF1 ARID4A ARMC9 ARRDC3 ASB1 ASPDH ATOSA ATXN1 AURKB AXIN1 AXIN2 BANF2 BCL2L13 BMP7 BRINP2 BRSK2 BST2 C1QTNF5 CALML5 CAPRIN1 CCND1 CD247 CDCA7L CDH26 CDHR1 CEBPB CELSR1 CEP83 CFAP58 CHD9 CHL1 CHPT1 CHRM1 CHST3 CITED2 CLDN16 CLIC4 CLTCL1 CNTN2 COL26A1 CREBZF CSGALNACT1 CYBRD1 CYP27A1 CYP2W1 DEPDC5 DIO3 DIP2C DMBX1 DMC1 DNAJB5 DNAL1 DPYSL2 DTL DUSP4 ECT2L EEF1D EFNA5 EHHADH ELN ELOVL2 ELOVL3 EML2 EPHA10 EPS8L1 EPSTI1 ETV1 EXOC4 EZR FAM20B FBXO16 FBXW7 FGGY FIBCD1 FMN1 FMNL3 FOXD1 FOXL2 FRMD6 FRZB GABRG3 GADD45A GAP43 GARIN6 GATA2 GCNT4 GDA GHR GJA4 GLIPR1L1 GNE GNG2 GNG4 GPR141 GPR37L1 GPRASP3 GUK1 HAND1 HBE1 HEXIM1 HHAT HMX2 HNRNPC HNRNPF HNRNPM HOXB13 HOXB9 HOXC13 HOXC4 HSPA12A IFITM5 IL22RA2 IRAG2 IRX3 ISCU ITGA5 JPH3 KCNAB2 KCNIP2 KCTD1 KCTD14 KLK13 KMO KREMEN1 LBX1 LDAF1 LGI1 LHX3 LHX6 LMF1 LRFN2 LRIG3 LSAMP LSP1 LXN LY6G5C LZTS1 MAML3 MAP10 MAP2 MAST4 MAX MDGA1 MED15 MEF2C MGAT5 MGAT5B MIS18A MNX1 MT1E MT1M MTOR MYCL MYO15A MYO3A NABP1 NAGK NFE2L3 NFIA NFIX NIBAN1 NKX2-3 NME5 NPR2 NR2E1 NR2F2 NR4A2 NRXN1 NUMA1 NXPH1 NYAP2 OGFRL1 OR10G3 OR51A4 OR51L1 OR6T1 OSR2 OSTM1 OTX1 PADI2 PANK4 PAX2 PAX7 PCNX2 PDE4A PDHX PDLIM1 PDP1 PDPN PEBP4 PFN1 PHOX2A PHYHD1 PIAS1 PKP1 PLB1 PLXNB2 POU3F2 PPM1H PPP1R1C PPP1R27 PRAC1 PRKCD PRPF3 PRR16 PRSS16 PSD PYY RARA RASGEF1A RBPMS RHOBTB3 RNF19A RPEL1 RPH3AL RPL17 RPS6KC1 RSPH4A RUNDC3A RUNX2 SACK1H SARAF SCN5A SCRN1 SEPTIN9 SERTAD2 SGPL1 SH2B3 SH3PXD2B SIM2 SKIC8 SKIDA1 SLC12A8 SLC12A9 SLC18A1 SLC25A37 SLC9A3 SLMAP SNX29 SOX11 SOX2 SP140L SPART SPO11 SPOCK1 SPTLC2 ST8SIA3 STARD13 STC1 STC2 STOX2 STX8 SUSD1 SV2A SVIL SYCN SYNGR3 SYT13 TACC2 TASOR2 TBL1X TBL1XR1 TCAF1 THADA TINAGL1 TLX1 TMEM101 TNFSF8 TNRC18 TNS2 TRIB2 TRIM2 TSNARE1 UBE2D1 UBE2N VAX2 VIPR1 VMO1 WIPI1 WT1 ZBTB18 ZBTB20 ZFP42 ZNF154 ZNF184 ZNF423 ZNF596 ZNF599 ZNF608 ZNF667 ZNF704 ZNF90 ZPLD1

Column: jci-135-177813-s083.xlsx-Tab13_Gene_expr_AI_DMS_TCGA-gene
Genes (316): AAAS AATF ABTB2 ACAP1 ACCSL ACKR3 ACTN1 ADARB2 AHR AHRR AIPL1 AKAP13 AKR1C3 AKT3 AMN AMOTL1 AMOTL2 AMPH ANK2 ANKDD1A ANO6 AQP3 ARFGEF1 ARID4A ARMC9 ARRDC3 ASB1 ASPDH ATOSA ATXN1 AURKB AXIN1 AXIN2 BANF2 BCL2L13 BMP7 BRINP2 BRSK2 BST2 C1QTNF5 CALML5 CAPRIN1 CCND1 CD247 CDCA7L CDH26 CDHR1 CEBPB CELSR1 CEP83 CFAP58 CHD9 CHL1 CHPT1 CHRM1 CHST3 CITED2 CLDN16 CLIC4 CLTCL1 CNTN2 COL26A1 CREBZF CSGALNACT1 CYBRD1 CYP27A1 CYP2W1 DEPDC5 DIO3 DIP2C DMBX1 DMC1 DNAJB5 DNAL1 DPYSL2 DTL DUSP4 ECT2L EEF1D EFNA5 EHHADH ELN ELOVL2 ELOVL3 EML2 EPHA10 EPS8L1 EPSTI1 ETV1 EXOC4 EZR FAM20B FBXO16 FBXW7 FGGY FIBCD1 FMN1 FMNL3 FOXD1 FOXL2 FRMD6 FRZB GABRG3 GADD45A GAP43 GARIN6 GATA2 GCNT4 GDA GHR GJA4 GLIPR1L1 GNE GNG2 GNG4 GPR141 GPR37L1 GPRASP3 GUK1 HAND1 HBE1 HEXIM1 HHAT HMX2 HNRNPC HNRNPF HNRNPM HOXB13 HOXB9 HOXC13 HOXC4 HSPA12A IFITM5 IL22RA2 IRAG2 IRX3 ISCU ITGA5 JPH3 KCNAB2 KCNIP2 KCTD1 KCTD14 KLK13 KMO KREMEN1 LBX1 LDAF1 LGI1 LHX3 LHX6 LMF1 LRFN2 LRIG3 LSAMP LSP1 LXN LY6G5C LZTS1 MAML3 MAP10 MAP2 MAST4 MAX MDGA1 MED15 MEF2C MGAT5 MGAT5B MIS18A MNX1 MT1E MT1M MTOR MYCL MYO15A MYO3A NABP1 NAGK NFE2L3 NFIA NFIX NIBAN1 NKX2-3 NME5 NPR2 NR2E1 NR2F2 NR4A2 NRXN1 NUMA1 NXPH1 NYAP2 OGFRL1 OR10G3 OR51A4 OR51L1 OR6T1 OSR2 OSTM1 OTX1 PADI2 PANK4 PAX2 PAX7 PCNX2 PDE4A PDHX PDLIM1 PDP1 PDPN PEBP4 PFN1 PHOX2A PHYHD1 PIAS1 PKP1 PLB1 PLXNB2 POU3F2 PPM1H PPP1R1C PPP1R27 PRAC1 PRKCD PRPF3 PRR16 PRSS16 PSD PYY RARA RASGEF1A RBPMS RHOBTB3 RNF19A RPEL1 RPH3AL RPL17 RPS6KC1 RSPH4A RUNDC3A RUNX2 SACK1H SARAF SCN5A SCRN1 SEPTIN9 SERTAD2 SGPL1 SH2B3 SH3PXD2B SIM2 SKIC8 SKIDA1 SLC12A8 SLC12A9 SLC18A1 SLC25A37 SLC9A3 SLMAP SNX29 SOX11 SOX2 SP140L SPART SPO11 SPOCK1 SPTLC2 ST8SIA3 STARD13 STC1 STC2 STOX2 STX8 SUSD1 SV2A SVIL SYCN SYNGR3 SYT13 TACC2 TASOR2 TBL1X TBL1XR1 TCAF1 THADA TINAGL1 TLX1 TMEM101 TNFSF8 TNRC18 TNS2 TRIB2 TRIM2 TSNARE1 UBE2D1 UBE2N VAX2 VIPR1 VMO1 WIPI1 WT1 ZBTB18 ZBTB20 ZFP42 ZNF154 ZNF184 ZNF423 ZNF596 ZNF599 ZNF608 ZNF667 ZNF670 ZNF704 ZNF90 ZPLD1

Column: jci-135-177813-s083.xlsx-Tab14_PERCI_TAM_450k_CpG_anno-gene_id; jci-135-177813-s083.xlsx-Tab14_PERCI_TAM_450k_CpG_anno-gene
Genes (38): AGAP1 ALKAL1 CHST7 CITED2 CLIC3 CPLX1 DCTN2 DHX16 ETV6 EYA4 GFOD1 HELLS LPIN2 MAD1L1 MEAK7 MKI67 MORN1 NELL1 NFAT5 NKX2-8 NPY NRG3 P2RY6 PHF19 PKIA PLEKHJ1 POLG PTP4A2 RFESD RGS17 RSPO3 SAE1 SLC20A1 SOX13 SPMIP4 SYT16 TMEM74 XAB2

Column: jci-135-177813-s083.xlsx-Tab15_PERCI_AI_450k_CpG_anno-gene_id; jci-135-177813-s083.xlsx-Tab15_PERCI_AI_450k_CpG_anno-gene
Genes (18): AXL BOC CALML5 CD44 CDCA7L CPLX2 CSGALNACT1 CYP2W1 EMP1 ETV1 HOXC4 MEF2C NAV3 OSR2 RAB32 SLC5A5 SYT13 ZNF599

Column: jci-135-177813-s085.xls-Fig_3A-Recurrent_genomic_alteration_RGA_frequency; jci-135-177813-s085.xls-Fig_3A-Recurrent_genomic_alterations_RGA; jci-135-177813-s085.xls-Supp_Fig_9-Recurrent_genomic_alterations_RGA_frequency; jci-135-177813-s085.xls-Supp_Fig_9-Recurrent_genomic_alterations_RGA
Genes (20): ABCA13 AKT1 ARID1A BRCA2 CBFB CCND1 CDH1 ESR1 FAT2 FGF19 FGF3 FGFR1 FGFR2 GATA3 MAP3K1 MYC PIK3CA RYR2 TBX3 TP53

Column: jci-135-177813-s085.xls-Fig_3B-Recurrent_genomic_alteration_RGA_frequency; jci-135-177813-s085.xls-Fig_3B-Recurrent_genomic_alterations_RGA
Genes (19): ABCA13 AKT1 ARID1A BRCA2 CBFB CCND1 CDH1 ESR1 FAT2 FGF19 FGF3 FGFR1 GATA3 MAP3K1 MYC PIK3CA RYR2 TBX3 TP53

Column: jci-135-177813-s085.xls-Fig_3C-Unnamed_2; jci-135-177813-s085.xls-Fig_3D-Unnamed_2
Genes (5): ABCA13 CBFB ESR1 FGFR2 TP53

Column: jci-135-177813-s085.xls-Fig_3E-Unnamed_2
Genes (10): ABCA13 CBFB CCND1 ESR1 FGF19 FGFR2 GATA3 MAP3K1 RYR2 TP53

Column: jci-135-177813-s085.xls-Fig_4A-Unnamed_225
Genes (329): ABI1 ABRA ADCK5 ADGRB2 AEBP2 AGK AIM2 AJAP1 ALDH1A1 ALDOB ALK ALKAL1 ARHGAP26 ARHGAP28 ARHGEF18 ARL4A ARMC6 ARNT2 ARX ATG16L1 ATP13A3 BHLHE22 BICC1 BPNT2 BRINP1 CA10 CA8 CAVIN4 CCN2 CCR4 CD48 CDH10 CDH26 CDH6 CDH9 CHD9 CHL1 CHN2 CHRM3 CHST2 CIBAR1 CLIP4 CLXN CMTM3 COL8A1 COL9A1 CPLX1 CRAT CREB5 CRP CTSO CUBN CXADR CYP7B1 DCBLD2 DCC DCP2 DCTN2 DDI1 DEFB112 DGKG DHRS3 DHX16 DICER1 DOCK2 DYTN EEA1 ELMO1 ELN EMB EMX1 EOMES EPDR1 EPHB1 EVL EZR F13A1 FAM131B FAM133A FAM180A FAM53B FASLG FBXO5 FEZF2 FGF14 FGF9 FGG GALNT13 GALNT6 GAP43 GARIN3 GAS7 GBX2 GDA GLB1L2 GNAI1 GNB4 GNG11 GOLGA8B GORAB GPR141 GPR15 GRAMD2B GREB1 GREM1 GRM4 GRM8 GUCY1A1 H4C13 HBP1 HHEX HMCN1 HMGA2 HNRNPD HPSE HRG HS3ST1 HTR2A IGSF11 IGSF3 IKZF1 INPP5F IRF2BP1 ISL1 ITGA1 ITGA8 ITPRID1 IYD KCNA4 KCNE2 KIAA1549L KIF16B L3MBTL4 LCE2A LCE2D LCE6A LHFPL6 LRAT LRFN5 LRMDA LRP12 LRRC4C LRRC7 LRRTM3 LSAMP LTV1 MACIR MAML2 MAP1LC3C MAP3K1 MAST4 MBIP MBL2 MDGA2 MEIS1 MEST METTL15 METTL4 MEX3B MGMT MICAL2 MKI67 MN1 MNDA MRPL15 MRPS15 MTMR11 MUC15 MYL1 MZB1 NABP1 NAV2 NEDD4L NEGR1 NEURL1 NFIX NHLRC3 NKX2-8 NME8 NOL4L NPS NPSR1 NPVF NPY NR4A3 NRG1 NSMAF NSMCE3 NTMT2 NTPCR NUFIP1 OPLAH OPRM1 OR13C9 OR2AG1 OR2AG2 OR51D1 OR56A4 OR5M11 OR6C3 OR6C68 OR9G4 OSMR OSTN OXR1 P3H2 PACRG PALS2 PARP8 PATJ PAX9 PBX1 PCBD1 PCDH1 PCDH15 PCDH9 PCDHGA8 PCOLCE2 PDC PDE3A PDGFD PEX10 PID1 PITX1 PLOD2 POU6F2 PPP1R14C PPP1R17 PRKCB PRKCD PROX1 PRRX1 PRSS16 PSAT1 PSMD7 PTAFR PTGS2 PTPN14 RASGRP1 RBM24 RBMS3 REG3G RER1 RGPD3 RGPD4 RGS17 RIC3 RIMS2 RIT2 RNF152 RPA3 RSPO2 RSPO3 RUNX1T1 RWDD3 SALL1 SCGN SCN9A SCUBE2 SEMA3D SEMA6A SERPINI2 SFXN5 SGK1 SHOX2 SKAP2 SLC24A2 SLC26A7 SLC39A12 SLIT2 SLTM SMAD9 SNX13 SOCS2 SORBS1 SOX2 SOX21 SPATA31A3 SPOCK3 SPRY2 SPTLC3 ST18 ST3GAL6 STAU2 STING1 STK33 STXBP5 SULT1C3 SYNE1 SYNPR SYT16 TAFA2 TBC1D5 TBX15 TBX4 TDRP TERF1 TGFB2 THBS1 TLX1 TMCC2 TMEM200C TMEM232 TMEM74 TNFSF18 TNFSF4 TOX TPH2 TRHR TRIB2 TRIM41 TRIML1 TTC21B TTC23L TTC28 UNC80 UQCC4 VANGL1 VEPH1 VRK1 WASF3 WFDC10A XKR4 YTHDF3 ZC3H12C ZFPM2 ZNF195 ZNF217 ZSCAN25

Column: jci-135-177813-s085.xls-Fig_4A-Unnamed_226
Genes (330): ABI1 ABRA ADCK5 ADGRB2 AEBP2 AGK AIM2 AJAP1 ALDH1A1 ALDOB ALK ALKAL1 ARHGAP26 ARHGAP28 ARHGEF18 ARL4A ARMC6 ARNT2 ARX ATG16L1 ATP13A3 BHLHE22 BICC1 BPNT2 BRINP1 CA10 CA8 CAVIN4 CCN2 CCR4 CD48 CDH10 CDH26 CDH6 CDH9 CHD9 CHL1 CHN2 CHRM3 CHST2 CIBAR1 CLIP4 CLXN CMTM3 COL8A1 COL9A1 CPLX1 CRAT CREB5 CRP CTSO CUBN CXADR CYP7B1 DCBLD2 DCC DCP2 DCTN2 DDI1 DEFB112 DGKG DHRS3 DHX16 DICER1 DOCK2 DYTN EEA1 ELMO1 ELN EMB EMX1 EOMES EPDR1 EPHB1 EVL EZR F13A1 FAM131B FAM133A FAM180A FAM53B FASLG FBXO5 FEZF2 FGF14 FGF9 FGG GALNT13 GALNT6 GAP43 GARIN3 GAS7 GBX2 GDA GLB1L2 GNAI1 GNB4 GNG11 GOLGA8B GORAB GPR141 GPR15 GRAMD2B GREB1 GREM1 GRM4 GRM8 GUCY1A1 H4C13 HBP1 HHEX HMCN1 HMGA2 HNRNPD HPSE HRG HS3ST1 HTR2A IGSF11 IGSF3 IKZF1 INPP5F IRF2BP1 ISL1 ITGA1 ITGA8 ITPRID1 IYD KCNA4 KCNE2 KIAA1549L KIF16B L3MBTL4 LCE2A LCE2D LCE6A LHFPL6 LRAT LRFN5 LRMDA LRP12 LRRC4C LRRC7 LRRTM3 LSAMP LTV1 MACIR MAML2 MAP1LC3C MAP3K1 MAST4 MBIP MBL2 MDGA2 MEIS1 MEST METTL15 METTL4 MEX3B MGMT MICAL2 MKI67 MN1 MNDA MRPL15 MRPS15 MTMR11 MUC15 MYL1 MZB1 NABP1 NAV2 NEDD4L NEGR1 NEURL1 NFIX NHLRC3 NKX2-8 NME8 NOL4L NPS NPSR1 NPVF NPY NR4A3 NRG1 NSMAF NSMCE3 NTMT2 NTPCR NUFIP1 OPLAH OPRM1 OR13C9 OR2AG1 OR2AG2 OR51D1 OR56A4 OR5M11 OR6C3 OR6C68 OR9G4 OSMR OSTN OXR1 P3H2 PACRG PALS2 PARP8 PATJ PAX9 PBX1 PCBD1 PCDH1 PCDH15 PCDH9 PCDHGA8 PCOLCE2 PDC PDE3A PDGFD PEX10 PID1 PITX1 PLOD2 POU6F2 PPP1R14C PPP1R17 PRKCB PRKCD PROX1 PRRX1 PRSS16 PSAT1 PSMD7 PTAFR PTGS2 PTPN14 RASGRP1 RBM24 RBMS3 REG3G RER1 RGPD3 RGPD4 RGS17 RIC3 RIMS2 RIT2 RNF152 RPA3 RSPO2 RSPO3 RUNX1T1 RWDD3 SALL1 SCGN SCN9A SCUBE2 SEMA3D SEMA6A SERPINI2 SFXN5 SGK1 SHOX2 SKAP2 SLC24A2 SLC26A7 SLC39A12 SLIT2 SLTM SMAD9 SNX13 SOCS2 SORBS1 SOX2 SOX21 SPATA31A3 SPOCK3 SPRY2 SPTLC3 ST18 ST3GAL6 STAU2 STING1 STK33 STXBP5 SULT1C3 SYNE1 SYNPR SYT16 TAFA2 TBC1D5 TBC1D7 TBX15 TBX4 TDRP TERF1 TGFB2 THBS1 TLX1 TMCC2 TMEM200C TMEM232 TMEM74 TNFSF18 TNFSF4 TOX TPH2 TRHR TRIB2 TRIM41 TRIML1 TTC21B TTC23L TTC28 UNC80 UQCC4 VANGL1 VEPH1 VRK1 WASF3 WFDC10A XKR4 YTHDF3 ZC3H12C ZFPM2 ZNF195 ZNF217 ZSCAN25

Column: jci-135-177813-s085.xls-Fig_4B-Unnamed_165
Genes (334): AAAS AATF ABTB2 ACAP1 ACCSL ACKR3 ACTN1 ADARB2 AHR AHRR AIPL1 AKR1C3 AKT3 AMN AMOTL1 AMOTL2 ANGPTL7 ANK2 ANKDD1A ANO6 AQP3 ARFGEF1 ARID4A ARMC9 ARRDC3 ASPDH ATOSA ATXN1 AURKB AXIN1 AXIN2 BANF2 BID BMP7 BRINP2 BST2 BTBD16 CALML5 CAPRIN1 CCDC89 CCND1 CD180 CD247 CD44 CDCA7L CDH26 CDHR1 CEBPB CEP83 CFAP58 CHD9 CHL1 CHPT1 CHRM1 CHST3 CITED2 CLDN1 CLDN16 CLIC4 CLTCL1 CNTN2 CSGALNACT1 CYBRD1 CYP27A1 CYP2W1 DAD1 DEPDC5 DIO3 DMBX1 DMC1 DNAJB5 DNAJB6 DNAJC15 DNAL1 DTL DUSP4 ECT2L EDEM3 EEF1D EFNA5 EHHADH ELN ELOVL2 ELOVL3 EML2 EPHA10 EPHB4 EPS8L1 ETV1 EXOC4 EZR FAM20B FBXW7 FGGY FIBCD1 FLNB FMNL3 FOSL2 FOXD1 FOXL2 FOXO6 FRZB FSHR FZD3 GABRG3 GADD45A GAP43 GARIN6 GATA2 GCNT4 GDA GHR GJA4 GJD3 GLG1 GLIPR1L1 GNE GNG13 GNG2 GNG4 GPR37L1 GPR75 GPRASP2 GREM1 GUK1 HAND1 HBB HEXIM1 HHAT HMX2 HNRNPC HNRNPF HNRNPM HOOK1 HOXB13 HOXB9 HOXC13 HOXC4 HSD17B13 HSPA12A IFITM5 IFT22 IGF2 IL22RA2 INTS10 IRAG2 IRX3 ITGA5 JPH3 KCNIP2 KCTD1 KCTD14 KLHL25 KLK13 KMO KREMEN1 LBX1 LDAF1 LGI1 LHX3 LHX6 LRFN2 LRIG3 LRRC3C LRRC51 LSP1 LXN LY6G5C LZTS1 MAP10 MAP2 MAX MDGA1 MED15 MEF2C MFRP MGAT5 MGAT5B MGST2 MIS18A MLLT10 MMD MNX1 MOB2 MT1E MT1M MYCL MYO15A MYO3A NABP1 NAGK NCKAP5 NFE2L3 NFIA NFIX NKX2-3 NME5 NME8 NPHP4 NPR2 NR2E1 NR2F2 NR4A2 NTPCR NXPH1 NYAP2 OGFRL1 OR10G3 OR1F1 OR51A4 OR51L1 OR6T1 OSR2 OSTM1 OTX1 PADI2 PANK4 PAX2 PAX7 PCBD1 PDE4A PDLIM1 PDP1 PDPN PEBP4 PFN1 PHOX2A PHYHD1 PIAS1 PKP1 PLIN3 PLXNB2 PNMA2 POU3F2 PPM1H PPP1R1C PPP1R27 PRAC1 PRKCD PRPF3 PRR16 PRSS16 PSD PTP4A3 PYY RASGEF1A RHOBTB3 RNF19A RPEL1 RPH3AL RPL17 RPS6KC1 RSPH4A RUNDC3A SACK1H SARAF SCN5A SCRN1 SEPTIN9 SERTAD2 SH2B3 SH3PXD2B SIM2 SKIC8 SLC12A8 SLC18A1 SLC25A37 SLC9A3 SMIM18 SNX29 SOX11 SOX2 SP140L SPART SPO11 SPTLC2 ST8SIA3 STARD13 STARD3NL STC1 STC2 STOX2 STX8 SUPT3H SUSD1 SV2A SVIL SYCN SYNGR3 SYT13 TASOR2 TBL1X TBL1XR1 TCAF1 TIMP4 TINAGL1 TLX1 TMEM101 TMEM119 TMX1 TNFSF8 TNRC18 TNS2 TRABD2B TRIB2 TRIM2 TRMU TRPC7 TSNARE1 TUBA3D TWIST2 UBE2D1 UBE2N VAX2 VIPR1 VMO1 WIPI1 WT1 ZBTB10 ZBTB18 ZBTB20 ZFP36L2 ZFP42 ZMYND11 ZNF154 ZNF184 ZNF423 ZNF596 ZNF599 ZNF608 ZNF667 ZNF670 ZNF90 ZPLD1

Column: jci-135-177813-s085.xls-Fig_4B-Unnamed_166
Genes (335): AAAS AATF ABTB2 ACAP1 ACCSL ACKR3 ACTN1 ADARB2 AHR AHRR AIPL1 AKR1C3 AKT3 AMN AMOTL1 AMOTL2 ANGPTL7 ANK2 ANKDD1A ANO6 AQP3 ARFGEF1 ARID4A ARMC9 ARRDC3 ASPDH ATOSA ATXN1 AURKB AXIN1 AXIN2 BANF2 BID BMP7 BRINP2 BST2 BTBD16 CALML5 CAPRIN1 CCDC89 CCND1 CD180 CD247 CD44 CDCA7L CDH26 CDHR1 CEBPB CEP83 CFAP58 CHD9 CHL1 CHPT1 CHRM1 CHST3 CITED2 CLDN1 CLDN16 CLIC4 CLTCL1 CNTN2 CSGALNACT1 CYBRD1 CYP27A1 CYP2W1 DAD1 DEPDC5 DIO3 DMBX1 DMC1 DNAJB5 DNAJB6 DNAJC15 DNAL1 DTL DUSP4 ECT2L EDEM3 EEF1D EFNA5 EHHADH ELN ELOVL2 ELOVL3 EML2 EPHA10 EPHB4 EPS8L1 ETV1 EXOC4 EZR FAM20B FBXW7 FGGY FIBCD1 FLNB FMNL3 FOSL2 FOXD1 FOXL2 FOXO6 FRZB FSHR FZD3 GABRG3 GADD45A GAP43 GARIN6 GATA2 GCNT4 GDA GHR GJA4 GJD3 GLG1 GLIPR1L1 GNE GNG13 GNG2 GNG4 GPR37L1 GPR75 GPR75-ASB3 GPRASP2 GREM1 GUK1 HAND1 HBB HEXIM1 HHAT HMX2 HNRNPC HNRNPF HNRNPM HOOK1 HOXB13 HOXB9 HOXC13 HOXC4 HSD17B13 HSPA12A IFITM5 IFT22 IGF2 IL22RA2 INTS10 IRAG2 IRX3 ITGA5 JPH3 KCNIP2 KCTD1 KCTD14 KLHL25 KLK13 KMO KREMEN1 LBX1 LDAF1 LGI1 LHX3 LHX6 LRFN2 LRIG3 LRRC3C LRTOMT LSP1 LXN LY6G5C LZTS1 MAP10 MAP2 MAX MDGA1 MED15 MEF2C MFRP MGAT5 MGAT5B MGST2 MIS18A MLLT10 MMD MNX1 MOB2 MT1E MT1M MYCL MYO15A MYO3A NABP1 NAGK NCKAP5 NFE2L3 NFIA NFIX NKX2-3 NME5 NME8 NPHP4 NPR2 NR2E1 NR2F2 NR4A2 NTPCR NXPH1 NYAP2 OGFRL1 OR10G3 OR1F1 OR51A4 OR51L1 OR6T1 OSR2 OSTM1 OTX1 PADI2 PANK4 PAX2 PAX7 PCBD1 PDE4A PDLIM1 PDP1 PDPN PEBP4 PFN1 PHOX2A PHYHD1 PIAS1 PKP1 PLIN3 PLXNB2 PNMA2 POU3F2 PPM1H PPP1R1C PPP1R27 PRAC1 PRKCD PRPF3 PRR16 PRSS16 PSD PTP4A3 PYY RASGEF1A RHOBTB3 RNF19A RPEL1 RPH3AL RPL17 RPS6KC1 RSPH4A RUNDC3A SACK1H SARAF SCN5A SCRN1 SEPTIN9 SERTAD2 SH2B3 SH3PXD2B SIM2 SKIC8 SLC12A8 SLC18A1 SLC25A37 SLC9A3 SMIM18 SNX29 SOX11 SOX2 SP140L SPART SPO11 SPTLC2 ST8SIA3 STARD13 STARD3NL STC1 STC2 STOX2 STX8 SUPT3H SUSD1 SV2A SVIL SYCN SYNGR3 SYT13 TASOR2 TBL1X TBL1XR1 TCAF1 TIMP4 TINAGL1 TLX1 TMEM101 TMEM119 TMX1 TNFSF8 TNRC18 TNS2 TRABD2B TRIB2 TRIM2 TRMU TRPC7 TSNARE1 TUBA3D TWIST2 UBE2D1 UBE2N VAX2 VIPR1 VMO1 WIPI1 WT1 ZBTB10 ZBTB18 ZBTB20 ZFP36L2 ZFP42 ZMYND11 ZNF154 ZNF184 ZNF423 ZNF596 ZNF599 ZNF608 ZNF667 ZNF670 ZNF90 ZPLD1
